Paper: PMC7556838
Source: Rummagene, which extracts columns of genes from supplementary tables. Genes are given as human symbols even where the study used another organism, and not in the table's order.

Column: abb8543_Table_S5.xlsx-Supplementary_Table_5-Unnamed_5
Caption: abb8543_Table_S5.xlsx
Genes (47): CTSB, UBA52, CDC25A, ARNT, EPHA3, SREBF1, RIMS1, HLA-B, PPFIA4, NT5C2, NPR2, EXOSC5, ANGPTL4, KAT8, MRAS, GNB4, ATF6B, PCM1, THRB, MAP3K11, PDGFD, FDFT1, IL6R, NOTCH4, HLA-C, PROCR, CFB, HLA-DQB1, CALCRL, APOB, ENPEP, VKORC1, PSMC3, FURIN, HLA-DRB1, CAMK1D, GGCX, IGF1R, LRP1, AOPEP, ATP2B1, MET, CDK10, TWIST1, PRKAR2B, HLA-DRB5, FES

Column: abb8543_Table_S5.xlsx-Supplementary_Table_5-Unnamed_6
Caption: abb8543_Table_S5.xlsx
Genes (48): CAMK1D, NPR2, AOPEP, EPHA3, PPFIA4, TWIST1, PRKAR2B, HLA-C, ENPEP, PSMC3, SREBF1, IGF1R, LRP1, CFB, APOB, MET, PCM1, IL6R, PROCR, NOTCH4, GGCX, PDGFD, CALCRL, KAT8, UBA52, TBC1D7, ATP2B1, NT5C2, ATF6B, EXOSC5, RIMS1, CTSB, GNB4, ANGPTL4, HLA-DRB5, FDFT1, MRAS, MAP3K11, HLA-DRB1, HLA-DQB1, HLA-B, VKORC1, CDC25A, CDK10, ARNT, FES, FURIN, THRB

Column: abb8543_Table_S3.xlsx-Supplementary_Table_3-Unnamed_1
Caption: abb8543_Table_S3.xlsx
Genes (530): CCDC181, FBXL22, ZNF668, MRPL55, BORCS7, PPP1R3B, LLGL1, SEMA5A, FTSJ3, NPR2, CAMSAP2, HECTD4, EXOSC5, VGLL4, GOLPH3L, NT5DC2, XXYLT1, ZNF100, IZUMO1, CSNK2B, TWIST1, FTCDNL1, KCND3, MICA, C3orf62, NSF, PCID2, GUCY1A1, FCHO1, HFE, FHL3, PTK7, TSPAN14, TCF19, GSK3B, SF3A3, CARF, PLPPR2, ATP6V1G2, ATP5MC1, CERS2, NSG2, PDLIM4, WDR6, FKBP7, WIPF1, FBLN7, MST1, CTXND1, FLNC, PRDM6, DLST, RNF123, TBKBP1, NBEAL1, GCOM1, PITX3, PPP1R18, SLC35F2, BCAS3, ICA1L, MANBA, WHR1, PRKAR2B, CCDC92, SPPL3, UBA52, N4BP2L2, MYH7B, MET, B3GNT8, CETP, ME2, AXL, HRCT1, NEK9, RBM6, CYP21A2, ZNF292, EHBP1L1, PDXK, PPFIA4, ULK3, AS3MT, KDM6B, ASAH1, WFDC10B, SMG6, EFCAB5, FBN2, NUDT13, LMOD1, VAMP5, CLEC18A, FAM117B, SPTSSA, CASQ2, SNX24, MEX3C, SLC22A1, SSPN, POC1B, UTP11, DAG1, DAGLB, HLA-DQB2, IL6R, CEP70, AGAP5, PRKD3, C1GALT1, RFT1, HAX1, SCAMP5, HSF2, MFHAS1, P4HTM, RPP25, RAB5C, CHMP3, GMCL1, GNB4, CFAP206, SBF2, AKAP6, ATF1, ZNF493, OLFML1, ILRUN, HSD3B7, C12orf43, ERICH4, FDFT1, CEBPZ, GNMT, TUBG2, SLC41A1, ZNF276, DNTTIP1, EPHA3, NOTCH4, ACADVL, NEK10, CNTNAP1, CLDN7, PGAP3, FNDC1, MORF4L1, FGD6, ARHGEF25, CAPZA2, CHRNA5, RIIAD1, PRRX1, CISD2, NPC1, DNAH10, RAB1A, LIPA, UBA7, AMT, PCM1, SMIM8, ERBB2, KCNH2, SLC25A26, PCCB, PSORS1C1, TVP23B, REST, CABCOCO1, NUSAP1, MAPT, PRAM1, CRTC1, FAM13B, VWDE, REEP2, AIDA, CRIP3, F10, DNAJC13, ATP8B3, ATP1B1, ELP5, FLOT1, ECD, BMPR1B, HBP1, CTSB, RNF43, TMEM87B, FES, LRRC37A, SRR, SLC22A5, VARS2, CWF19L2, DEF8, KANK2, H1-7, ZNF429, SURF1, KDM3B, NPR3, ADAMTSL4, C4B, WNT3, ESYT3, SREBF1, HLA-DRB1, F2, RPS6KL1, ACYP1, SMAD4, CCT2, CRHR1, AOPEP, PM20D1, BAG6, POU5F1, MYOZ2, ZNF708, MRPS6, CENPW, NRBF2, FAM149A, TXNDC12, SNX27, SEC24C, ESR2, TAP2, PNMT, COG2, CDHR4, ANXA11, THRB, CTDNEP1, ERI1, DHX58, MTHFD1, NELFE, DMPK, NT5C2, NCKIPSD, NPPA, HLA-DRB5, PEX6, AKR1B1, BCAR1, TRIP4, CCDC158, TSPAN15, VPS37B, PTPN1, BROX, ZEB2, FAM171B, TMEM106A, CEP85L, TARS2, HHIPL1, ZFP91, CFDP1, DRC3, TEX14, SYNE2, NDUFAF1, RAB13, RAB3IP, RGL3, TFPI, HSD17B12, EIF2B2, SLC22A3, USP19, BDH2, OPTN, SUSD2, CHCHD5, SPTBN1, ZNF641, ZNF652, ARNT2, HLA-DQB1, HP, TCF21, CREB3L4, NME3, OSR1, WFDC3, ARL3, ENTREP3, SNRPC, GSS, RNASEH2C, TTLL6, HLA-DOB, MEIOSIN, COQ5, SLC4A7, DDX59, ZNF653, ZC3H8, ALKBH5, VKORC1, TNNT3, WBP1L, EXOSC6, HLA-C, MRPL9, SLC26A9, BMP1, RAB29, FAM43A, CFB, NCOA6, TLCD5, KDM1B, ARLN, DBNDD1, CTSS, MAP3K7CL, NACA, QSOX2, PHYHIP, ATPAF2, SNX1, RIMS1, CALCRL, IHO1, ANXA9, COX14, DENND4B, TYW5, DRC4, VPS9D1, CDC25A, MAP3K11, REEP1, NEK4, DHODH, PSRC1, GSDMA, KLKB1, PSMC3, C1QTNF4, ATF6B, COLQ, NOC3L, MCRS1, LPIN3, KDM2B, P4HA2, TEX2, WWP2, APOB, F11, ABO, NICN1, RMC1, GOPC, PROCR, MARCHF2, PDS5B, SLC22A4, CHRNB1, INPP5B, C4A, DMWD, MAMSTR, TMA7, SMOX, KCNJ5, MFGE8, CRTC2, EIF6, EFNA5, CSPG5, MICB, SKIC2, ISOC1, LYZ, PDGFD, NEIL2, PROZ, ZNF208, CCHCR1, C6orf163, NAA38, FIGN, GYPC, SNRNP27, FABP2, MFN1, UMPS, IP6K2, TPMT, RAPGEF6, KYAT3, MADD, NAGLU, SLC39A13, CDC27, CDH13, SYNPO2L, SKA2, PDE5A, HSD17B1, AREL1, ATP2B1, MAP1LC3A, CCDC71L, C5orf47, PSORS1C2, ANGPTL4, MED19, DCAF4, CLCN6, ARHGEF26, KLHL5, ORMDL3, TRARG1, ARNT, FUT2, TDRKH, SLC30A6, HLA-DQA1, METTL18, CHAC1, MRAS, RGPD8, ZNF664, ADAMTS7, CEP68, DHX36, CSK, HSD17B6, DEK, TMEM116, NME6, USP36, CDK10, LRP1, TOM1L2, SFMBT1, SLC2A12, CTSK, LRRC37A2, BTN3A2, BEST3, KAT8, AGT, RRP15, AIF1, HSF2BP, NUP210L, KANSL1, TP53INP2, BNIP1, SCMH1, DMAC2, CAMK1D, BLMH, ZNF589, PUS10, SPDYE12, SPATS2L, TRIM37, NPHP3, HPR, TULP1, SLC27A6, KNSTRN, FAM167A, DRG2, HLA-B, MIA3, STAT3, POFUT4, ACP2, P2RY11, PHACTR1, IGF1R, CHMP1A, ALDH2, PRRC2A, MPI, ITIH4, SETD9, RNF187, ARHGAP27, GGCX, UBE2D3, SNF8, EDEM2, TMEM59, LYNX1, TENM4, EFCAB13, LY6G5B, SEC61A2, ARHGAP15, TMEM106B, NR1D2, MYOZ1, PPCDC, CENPE, FRMD4B, BLTP3A, NBR1, JCAD, NME7, MYO18B, HLA-DQA2, CFAP70, ZNF738, SSBP4, FURIN, TSEN2, SLC35A1, HAPLN3, CMTM5, SWAP70, TMEM91, ENPEP, NUCKS1, TRAF1, ARHGAP42, ARL17A

Column: abb8543_Table_S3.xlsx-Supplementary_Table_3-Unnamed_2
Caption: abb8543_Table_S3.xlsx
Genes (530): FES, SKA2, COG2, DEF8, UBA52, VARS2, ARLN, CRIP3, HLA-DOB, PDGFD, NAA38, MAP3K11, SLC27A6, CRHR1, FDFT1, C4A, NEK9, SNX27, ENPEP, FBLN7, KANSL1, USP19, FUT2, CENPE, NCOA6, MED19, PSORS1C2, WFDC10B, CDK10, CSPG5, KCNH2, UBE2D3, ALDH2, IHO1, P4HTM, COX14, GOLPH3L, LPIN3, CCDC71L, SLC30A6, CFB, CDH13, BLMH, MAPT, VWDE, TRAF1, MYH7B, PTPN1, CDC25A, FAM167A, HFE, C4B, MEIOSIN, NPC1, NACA, CYP21A2, KCNJ5, HBP1, REEP1, ANXA9, KDM3B, ARNT2, FBN2, IP6K2, RNF43, SBF2, RIIAD1, UMPS, PPCDC, TDRKH, PITX3, RNF123, WIPF1, MET, DRC4, HLA-DQA2, TSPAN14, TXNDC12, SLC35A1, VPS9D1, RNF187, TUBG2, KLHL5, CEP68, NUP210L, OSR1, PCID2, NPPA, KANK2, EHBP1L1, LRRC37A, NT5DC2, GCOM1, HLA-DRB1, NICN1, ADAMTSL4, ATPAF2, IZUMO1, FAM171B, P2RY11, NME6, SPTBN1, NBEAL1, ITIH4, REST, DHX36, BDH2, LMOD1, DHX58, USP36, RPS6KL1, MRAS, NUDT13, ZFP91, SSPN, MYOZ2, CHMP3, NUCKS1, TMEM106A, MADD, SEC61A2, SEC24C, BEST3, TEX2, ATP8B3, FABP2, RAB29, TENM4, SLC4A7, MFGE8, UBA7, MTHFD1, FLOT1, BMP1, MFHAS1, ISOC1, ZC3H8, HSF2, CTDNEP1, LRRC37A2, DMPK, CWF19L2, DMAC2, ILRUN, PPP1R18, CALCRL, ACP2, EPHA3, SLC2A12, COLQ, CSNK2B, CTSB, GMCL1, MEX3C, ALKBH5, CHRNA5, RAB13, POC1B, CRTC1, UTP11, KAT8, NSF, RGL3, CTXND1, FGD6, SLC26A9, SKIC2, DDX59, DBNDD1, PDS5B, ZNF664, SNRNP27, C1QTNF4, ATP6V1G2, PTK7, WNT3, MRPL55, CAMSAP2, NUSAP1, WWP2, PCM1, EXOSC5, RAB1A, FAM117B, DAGLB, SYNE2, HLA-DRB5, EFNA5, TMEM87B, SNX24, RGPD8, RAPGEF6, SNX1, ESYT3, WHR1, CNTNAP1, TFPI, RFT1, SLC25A26, FBXL22, CARF, ZNF653, PDE5A, CHRNB1, XXYLT1, MCRS1, HAX1, RBM6, FURIN, AREL1, KDM1B, CDHR4, ATF1, THRB, PRDM6, ELP5, DEK, HSD17B1, CISD2, DENND4B, SLC22A1, FTCDNL1, TSEN2, GOPC, CERS2, FLNC, PRAM1, NELFE, ICA1L, MYO18B, TLCD5, GSK3B, CLEC18A, PPP1R3B, ARL3, ADAMTS7, ULK3, PDXK, TMEM91, CASQ2, AMT, SPTSSA, SUSD2, ACADVL, NME7, CMTM5, C12orf43, MST1, MICB, C3orf62, HAPLN3, CFDP1, APOB, GYPC, NR1D2, ZNF276, CEP70, TYW5, RMC1, OPTN, SPDYE12, AS3MT, DNTTIP1, SSBP4, ARL17A, HPR, GGCX, AKAP6, TRIP4, BTN3A2, CHMP1A, ARNT, ZNF208, ATP1B1, TRARG1, DMWD, GUCY1A1, ATF6B, PGAP3, PLPPR2, NDUFAF1, LIPA, SPATS2L, NOTCH4, ECD, IL6R, B3GNT8, AIDA, EIF6, HP, CCHCR1, TRIM37, TP53INP2, SYNPO2L, PNMT, HLA-B, MICA, SWAP70, CFAP206, BLTP3A, IGF1R, SLC22A3, TMEM106B, BCAR1, METTL18, ENTREP3, TBKBP1, TWIST1, ACYP1, FCHO1, ZNF668, CRTC2, HLA-C, FAM149A, RAB5C, OLFML1, VAMP5, FRMD4B, PCCB, HLA-DQB1, SREBF1, ZNF429, MAP1LC3A, CTSK, SLC41A1, POU5F1, CHAC1, KCND3, ZNF589, PHACTR1, CAMK1D, STAT3, WDR6, LRP1, MIA3, CSK, VKORC1, DNAH10, TTLL6, HSD17B12, TMEM116, NT5C2, ZEB2, CFAP70, CENPW, ORMDL3, QSOX2, VPS37B, GNMT, SETD9, SCMH1, P4HA2, JCAD, PDLIM4, F10, ZNF652, VGLL4, EDEM2, TCF19, DNAJC13, CEP85L, BROX, KNSTRN, TAP2, SCAMP5, HSF2BP, CAPZA2, FKBP7, PPFIA4, RAB3IP, NSG2, CEBPZ, HECTD4, CHCHD5, PROCR, CTSS, RIMS1, CREB3L4, PROZ, RNASEH2C, DAG1, RRP15, REEP2, ZNF641, FAM13B, ARHGEF25, MAP3K7CL, FIGN, CABCOCO1, TOM1L2, CCDC92, SMG6, SF3A3, PSORS1C1, CCDC158, TARS2, DHODH, LLGL1, C6orf163, BCAS3, DCAF4, SEMA5A, BORCS7, LY6G5B, GNB4, MRPL9, PSMC3, HLA-DQB2, SMOX, AIF1, ABO, EXOSC6, TPMT, TVP23B, SNF8, ATP5MC1, EIF2B2, CLDN7, DRC3, PRRX1, FNDC1, N4BP2L2, TBC1D7, ERICH4, SLC39A13, NCKIPSD, RPP25, NAGLU, FTSJ3, NOC3L, SLC22A5, TULP1, PM20D1, NPHP3, F2, SURF1, ARHGAP15, FHL3, ARHGAP42, FAM43A, WBP1L, AGAP5, PRRC2A, AGT, NEK10, ARHGEF26, GSDMA, AXL, SFMBT1, EFCAB13, ANGPTL4, KDM2B, KLKB1, MPI, ZNF738, BAG6, CDC27, ZNF493, DLST, C1GALT1, TEX14, SLC22A4, ZNF708, MYOZ1, BNIP1, EFCAB5, TSPAN15, SNRPC, TMA7, POFUT4, PUS10, HRCT1, INPP5B, COQ5, BMPR1B, MORF4L1, C5orf47, SLC35F2, PRKAR2B, ZNF292, KYAT3, SPPL3, SRR, AKR1B1, TMEM59, HSD3B7, LYNX1, SMIM8, NBR1, NME3, ME2, HSD17B6, MRPS6, HHIPL1, CETP, AOPEP, LYZ, MAMSTR, WFDC3, ESR2, NPR3, DRG2, ASAH1, NEK4, KDM6B, ERBB2, ANXA11, H1-7, HLA-DQA1, MANBA, SMAD4, CLCN6, ARHGAP27, NEIL2, PSRC1, ERI1, CCDC181, MFN1, TNNT3, ATP2B1, PHYHIP, GSS, NPR2, CCT2, PRKD3, PEX6, ZNF100, TCF21, NRBF2, F11

Column: abb8543_Table_S2.xlsx-Drug_target_moa-Unnamed_1
Caption: abb8543_Table_S2.xlsx
Genes (1086): MAOB, GRIK1, HTR1A, GABRP, CDK19, MMP14, GUCY1A2, GABRG1, GSTP1, GLRA1, GABRA1, TUBA3E, STMN4, FGFR4, TSHR, PIK3CG, PDGFRB, PGD, SQLE, GABRR2, RARB, CDK11B, FLT1, CDH5, S1PR1, CHRNA7, POLE, MMP2, CD2, RET, SIK3, F10, CHRNG, SLC7A11, SCN3A, F2R, FPR1, HSD3B2, MST1R, CCR2, MMP11, FGFR2, IGF1, TRPM8, BTK, PRKD1, NGF, HRH3, ADORA2B, MMP24, POLB, HCAR2, HDAC11, PSMB2, IFNAR2, BCL2L2, PSMD9, CCN2, CA10, MC5R, RAF1, NTSR2, NRP1, PSMB4, CACNB1, MT-ND2, CA12, MRGPRD, PRKACG, IFNAR1, HDAC7, ADRA2A, TACR1, CATSPER2, SLCO1B1, INSRR, PSMD2, SLK, CHRNA4, ADA, GRM5, PDE6G, SCN5A, SCN2A, PRDX5, CHRM3, RXRA, DHFR, NDUFV2, PLA2G1B, HSPB1, TUBB2B, NR1I3, NDUFS1, IGF1R, CCL2, TGFB3, TLR7, PIM1, CATSPER1, TGFBR1, IL1R2, DDR2, PTGER4, IL31RA, PSMA1, ACVRL1, FFAR1, NOTCH2, PSMC1, PLA2G4A, GHR, CYP2B6, MET, PARP2, CDK10, ADRA2B, ACP3, PIK3R3, LIMK1, FADS1, SPHK2, CYP19A1, FLT3, CA1, FPGS, GPR87, MAPK11, BCR, ITK, SCN1B, CYP3A5, TEK, TSSK1B, OXTR, IGF2, BCL2, PLK4, LPL, MMP20, NQO2, ADK, TRPV4, TUBB4B, EPHA1, ADRB3, PSMA8, RPS6KB2, PSMB9, RPTOR, IDH2, GRM4, ITGA4, ATP4B, PIK3R4, PAK6, PTGS2, TUBB1, SREBF1, PSMD7, TUBB, APLNR, PLK2, CFTR, CDK9, SLAMF7, HDAC3, CDK3, PSMC3, PTK2B, IMPDH1, EGFL7, PSMA3, MMP17, CDK16, ITGB2, ADORA1, NDUFB2, HDAC6, PSMB10, CALCRL, SCN8A, ADRB1, MRGPRX1, SCN10A, LVRN, SH2B3, GDF2, PDE4A, EPCAM, PRKD3, GRIA2, MMP1, HTR1E, APH1B, TNFRSF10A, IL6, GRIK2, PLG, PARP1, FRK, GPR119, CA4, SLC10A1, GALR2, CD74, LSS, TAP2, HDAC8, RRM1, PRKCA, MAPK9, EDNRB, VDAC2, SLC17A9, CACNB4, MTOR, PSMB11, PTHLH, AKT1, MMP23B, PTGER3, BRAF, HGF, CHRNA1, XPNPEP3, CACNA1H, MAOA, CCND1, TRPM3, RBP4, SLC6A12, JUN, COXFA4, NTSR1, CDK14, PPP3R2, CHKA, MTNR1B, MPO, PIM3, SLC5A8, PRKCH, TYRO3, ENPEP, NDUFA2, LYN, PDGFRA, NUAK1, KIR2DL2, TNK2, DHODH, MMP8, PRKCD, XPNPEP2, BGLAP, NDUFS2, PAH, AVPR1A, TUBB8, GPER1, POLE3, NDUFS4, TUBB2A, TGFB1, ADRA2C, NDUFA12, ABL1, DRD4, HRH1, MTNR1A, CDK20, CATSPER3, DLL4, TNFRSF12A, CACNA1C, KDM1A, CXCL8, PRKX, NDUFA10, MCL1, NDUFAB1, NDUFS5, SLC6A9, ITGB6, PIK3R6, GNG7, ANGPT2, EP300, MMP3, KCNA1, CCKAR, ADRA1D, CYP3A4, FAAH, TUBB6, NOTCH3, SIRT1, CHRM1, TOP2A, HPSE, DDB1, CCKBR, RARA, KISS1R, SCN2B, ABCC5, EPHA5, TRPC5, AKR1C1, TNFSF13, SLC9A3, GABRB2, CCR4, KCNA10, FECH, EPHA4, PRKDC, ADORA3, NOS2, NDUFB7, HDAC5, THRB, BLVRA, RORB, P2RY2, PLK3, PSMB8, BLK, TNFSF11, NDUFB9, FZD8, BIRC7, FGF2, FGFR3, EPHA8, EPHB4, CHRNE, CTSO, GABRB3, MMP21, FKBP1A, CA2, NDUFC2, NDUFA8, IMPA1, PIK3R5, CD19, MAPK12, PAK5, CDK4, AVPR2, ITGA5, EPHA7, DDR1, PSMC3IP, PSMF1, GABRD, GRIN3A, HASPIN, LTB4R, NDUFB11, MAP2K2, KCNJ8, PLK1, TBXAS1, GRM2, GABRA2, DAPK3, DPYD, PDK1, HDAC1, AKR1B10, MAP2K1, PLCL1, PSMC4, ADARB2, NDUFA13, CDK18, BIRC2, CYP11A1, PDPK1, RAMP3, GSK3A, ERAP1, NAT1, ERBB2, DNPEP, AKR1C2, MARK3, OPRL1, ANGPT1, FOXS1, PIK3C2G, NDUFA5, EPHB1, FNTA, GRIA1, GRIN2B, YARS1, UBA3, MAP3K2, PIK3R2, TNNC2, AKT1S1, SSTR1, SERPINE1, CD52, CAMK2B, CHRNA2, DRD2, NR2C2, CD274, PDGFA, CHRM2, FES, DAPK1, ABCB4, NR2E3, SSTR3, PIM2, TUBA1B, NR3C1, ITGB5, VKORC1, PSMA2, GRIN2D, TERT, PIK3CA, CAMK1D, MAP1A, GSK3B, NDUFC1, IDE, CACNA1F, CA13, PRKCB, ERAP2, SLC12A4, NMBR, STAT5B, ATIC, PTGS1, PTK2, FZD1, PSMB3, PSMC6, CYP11B2, NFKB1, METAP1D, CENPE, ABCG2, MAPK1, GRM8, PIK3CD, HSD11B2, VEGFB, XDH, TNFRSF8, HSP90AB1, RARG, HTR5A, SRMS, SCN9A, PSMD3, SLC29A1, PPARD, PSENEN, STK10, PMVK, JAK3, NAE1, SSTR5, IL13RA1, AKT2, CHEK1, FCGR1A, NDUFA1, HMGCR, CUL4A, LRRK2, KCNJ11, ARAF, CXCR1, TXK, LIG3, TXN, HRH4, THRA, ANPEP, PARP3, GRM3, MAP3K1, PHKG2, ALOX5, PIK3CB, HTR1D, PSEN1, P2RY6, CSNK2A1, CRHR2, CCR5, ITGB1, EPHB3, HTR6, PTEN, PRKCI, PSMB5, CSF3R, GABRR3, INHBA, NDUFA11, GCK, BRD4, CD248, MT-ND3, HTR1F, SLCO1A2, BRD2, CDK1, CACNB3, AHR, SCN4A, NDUFS8, PGR, PDCD1, ESRRG, WEE1, ENG, TLR5, OPRK1, MAP4K5, ALMS1, RNPEP, MT-ND5, ANO1, PSMD10, JAK1, NDUFB8, S1PR4, DRD5, SLC8A1, PSME4, GABRA5, SETD7, SLC36A1, IDO1, NDUFB4, PLOD1, VIPR1, COL4A5, MMP13, NPEPPS, SLC12A1, PLAU, VDR, ESR1, KLK3, CASP6, TNF, CPT2, NR0B1, CHRM5, HDAC2, GUCY1A1, IL13, HCRTR1, PSMD5, DCK, DKK1, SLC18A2, HSP90AA1, HDAC9, SLCO1B3, MDM2, CYP11B1, RARRES1, CHRM4, NT5C2, ADRM1, NOTCH1, SLC19A1, CDK17, GABRA4, FASN, SCN3B, TXNRD1, MSTN, S100A4, SRD5A3, SEM1, AOX1, ADRB2, RBX1, COXFA4L2, MMP26, ACSL3, MAPK3, PDE6H, LAP3, PNP, SDC2, GABRG2, KIF11, ALAD, PSEN2, CA3, MAP3K9, TOP1, HSD3B1, TGFB2, HTR1B, HTR2C, DNMT3A, PSME2, STS, PRLR, NTRK1, TLR8, PLA2G6, CYP17A1, PIK3C2A, MERTK, ERBB4, PPARA, MMP9, SLC23A2, FCER2, FLT4, AURKA, PSME1, MS4A1, TUBA3D, EPHA6, CYP51A1, KRAS, SIK2, HTR2A, KIR2DL3, FFAR4, ESRRA, PTK6, CA11, MAPK14, CHRNB2, CACNB2, RBP1, BIRC5, RXRG, NDUFB5, NPEPL1, CTSK, NTRK2, SPR, EZH2, HCK, PIK3C2B, GRIN3B, CHD1, CHUK, WARS1, CDK8, CDK5, GABRQ, CNTFR, PSMD1, TP53, FZD6, ABL2, MC1R, RPL3, TUBA4A, CD80, CSF1, GLRA2, SSTR2, TYMS, CNR2, CACNA1I, P2RY13, PSMD6, CD40, ESR2, CMPK1, TUBA1A, TUBA1C, GPR139, APH1A, GABRR1, IL2RB, ACSL4, ASGR1, NDUFB10, EPHA10, OPRM1, ALPG, POLE2, SPTBN1, HTR3B, ASIC3, PIK3C3, TTK, CXCR4, IL1A, CDK7, NDUFA3, GPR143, CCR1, GRIN2A, CDC7, RPS6KA3, STK24, RXFP2, RYR1, HSP90B1, NDUFS6, NDUFS3, FZD5, PDE5A, FYN, NDUFAF3, CSF2RB, ITGAV, CXCR2, MC3R, SCN7A, FOXE1, CD38, FOLR1, NDUFAF2, EPX, LPAR3, STAT3, TYK2, ATP6V1B2, BDKRB1, MMP12, P2RY11, HPRT1, CDS1, FDPS, ADRA1B, MAP2K4, ATP2C1, CAMK2G, LPAR2, SIGMAR1, PPARG, PSMD12, TEP1, PSME3, CD86, PDE4C, HTT, GRIN1, MMP25, CDKN3, RNPEPL1, CD3D, PTPN6, GP1BA, MCHR1, MMP19, PTGER2, TOP1MT, CSF1R, BCL2L1, CA14, GRM6, NR1H4, VEGFA, SSTR4, CA5B, MPL, NPR1, NDUFA9, GPR35, PRKAA1, BCL2A1, FOLH1, FGF1, TNNC1, CHRNB1, GABRG3, PDE3B, PDGFC, GALK2, RRM2, PPAT, SERPINA3, HTR7, NQO1, MLST8, PSMA5, MAP2K7, CLU, EPHA2, NOTCH4, SOST, SLC6A1, SCN4B, GNRH1, DRD1, FZD2, IL6R, STK3, PSMB7, ERBB3, NRAS, PDE6C, PSMA7, TNFRSF9, IL2RA, NDUFB6, GNRHR, TUBB3, METAP1, SCNN1G, MS4A2, PDGFD, EPHA3, PSMD14, CD8B, DPP4, POLA1, APEX1, AKR1B1, F2, WARS2, GGPS1, HRAS, STK17A, MC4R, AXL, S1PR3, MT-ND4L, POLD1, FOXJ1, MMP16, NDUFS7, ATP4A, EIF4E, TRPA1, PLD2, GLRB, SLC6A15, RPS6KA1, PRKG1, TLR3, SCN11A, PRKCG, FNTB, CHRND, SMO, KIR2DL1, PSMD13, AVPR1B, XIAP, BAX, NTRK3, BDKRB2, PAK2, FGFR1, IL4R, RRM2B, LCK, DNMT1, GUCY1B1, SLC25A6, IL2RG, AURKC, TRPC4, ZAP70, PIK3R1, ACAT1, SETD2, PDE4B, AKR1D1, NOS1, NR1I2, GRM7, CA6, FGR, SLC25A5, TLR9, HDAC4, P2RY1, AQP1, PSMD8, TNFSF13B, ABCB1, MMP27, MMP10, HBB, ANXA1, GABRA3, PRKCZ, MSLN, ROS1, VIPR2, GRPR, PTCH1, PSMD11, GABRE, PDE4D, EGFR, NCSTN, PSMD4, EEF2, PSMA6, MMP15, TNFRSF10B, SCNN1B, SCN1A, NFKB2, RPS6KB1, PKN1, KEAP1, CTSS, STK4, CACNA1G, CDK2, SCTR, XPNPEP1, IL1R1, NDUFB1, CHRNA3, HIF1A, HEBP1, METAP2, KCNH2, LNPEP, SLC12A5, SYK, JAK2, MAP2K5, TEC, IMPDH2, PRKD2, LIG1, IL3RA, MAP2K3, NDUFA7, ACKR3, AKT3, LOXL2, PGF, NDUFA6, SERPINC1, CA8, BRD3, MT-ND4, MAPKAP1, CEBPB, ICAM1, NR3C2, HRH2, HCAR1, BMP10, HIPK3, GABRA6, CDK12, IKBKB, SCNN1D, GPD2, PSMC5, POLE4, SLC6A2, NDUFV3, BCL2L10, ITGB3, INSR, SRD5A2, ITGB7, SRD5A1, TYMP, BIRC3, VEGFC, RXRB, HTR4, HDAC10, SRC, SCNN1A, BMX, CSNK2A2, TH, MAP2K6, TNIK, ADRA1A, NEK11, PRKACB, GART, CACNA1S, CHEK2, PRKCE, EPHB2, SLC25A4, IDI1, EPHB6, FSHR, RPS6KA6, PSMA4, RICTOR, ATR, ESRRB, CCR9, XPO1, MMP7, TRPV1, ISG15, PTGDR2, DRD3, NDUFV1, VDAC3, CDK15, CCR8, NDUFB3, AR, MARK1, TOP2B, LHCGR, CDK6, CTSZ, ALPL, PSMB1, BRDT, ENPP1, CSK, GABRB1, HIPK1, EPOR, NDUFAF4, GSR, PRKACA, KDR, PDE3A, SLC12A2, PSMC2, CA5A, ACHE, SIK1, CHRNA6, MT-ND1, KIT, PAK4, PPIA, CBR1, AURKB, DEPTOR, GUCY2C, PRKCQ, GGCX, MT-ND6, ALK, MAP3K7, PSMB6, FFAR2, CATSPER4, YES1, P2RY12, PDGFB, NDUFAF1, CALY, CRBN, IL1B, PLA2G2A, CDK13, HTR2B, CA9, RYR2, CARM1, CSF2RA, EDNRA, CA7, CTLA4, GRIN2C, LPAR1, HTR3A, SIRT5, MAP2, GLS, FZD7, CACNA1D, OPRD1, ADORA2A, FPR2

Column: abb8543_Table_S2.xlsx-Drug_target_moa-Unnamed_2
Caption: abb8543_Table_S2.xlsx
Genes (1056): RRM2B, CPT2, CSF1R, EPOR, LIMK1, SETD2, NDUFB1, BCL2L1, GRIN2A, RPS6KA3, MC1R, VEGFA, PRKX, PRKACB, ERAP2, PSMA5, IKBKB, ITGB1, PIM1, NDUFB3, NDUFA11, ADORA3, RPS6KA6, PSMC1, CCR4, BMP10, NDUFB5, BCL2A1, PDE5A, EPHA5, FGFR4, NDUFAB1, ALOX5, MAP2K4, SCNN1D, CDC7, KCNJ8, GRIN2C, IL2RB, SLC6A15, KCNJ11, ATR, CHRM5, PSMA7, PRKCB, OPRM1, NR3C2, ATP2C1, CCR1, PSMC3, IL4R, GRIN3B, HPRT1, KIT, PAK4, DRD3, CSNK2A1, HRH2, CDK10, PSME3, CHRM3, TUBA3D, COXFA4L2, MAP3K2, PIK3CA, MTNR1B, GABRP, CHRNA2, GRM8, CDK9, ADRB2, MPL, MC4R, HSD3B2, NTSR2, NOS1, AHR, PIK3C3, YES1, SCN4A, SQLE, HTT, GRM6, MDM2, VIPR2, CCR5, PARP3, MAP3K1, CATSPER3, ERBB2, NEK11, SRC, HRH3, TLR5, AURKC, ACHE, NDUFS5, SLCO1B1, ENPP1, PTK2B, SH2B3, ATP4B, NR1I3, TNIK, GSK3B, HTR2A, HIPK1, LYN, GNRH1, ANGPT2, DAPK3, LPAR3, DDB1, APH1B, SLC29A1, CCR8, ABL1, JAK1, GRIA1, PDPK1, SCNN1A, PDGFD, AOX1, VDAC3, TYK2, PIK3R4, ABCB4, ACAT1, GGPS1, PLOD1, CHRNG, XPNPEP3, APEX1, TEC, TGFB2, ITK, FASN, EIF4E, ERBB3, PTGER4, PRKCD, PSMD9, STK3, GALR2, PIK3CB, S1PR4, SOST, HCAR1, PSMC3IP, NOTCH2, FNTA, EPHB3, HTR1B, PSEN2, CDH5, ADRA1A, LIG3, MAP2K6, F2, MAP2K3, GRIA2, TUBA1C, PSMA2, MAP3K7, CA12, NMBR, FGFR2, CFTR, NDUFA8, SLCO1A2, S100A4, PRKACA, PGR, CYP11B1, HGF, COXFA4, SLCO1B3, CHRNA6, RICTOR, CATSPER2, DLL4, GABRG1, PLA2G4A, NDUFC2, TP53, VEGFC, CDK14, CACNA1H, CACNB3, GLRB, CHRM2, PSMC5, TOP2A, MMP23B, ISG15, PSMA1, RNPEP, KIF11, IMPDH1, PSMB7, JAK2, VDR, STK17A, NDUFS8, CA9, NDUFA12, SLC6A1, PTGDR2, CD86, CA13, HTR3A, CYP3A5, PTCH1, AXL, XPNPEP1, EPHA4, ACP3, TNFRSF9, PTGER2, PIM3, NT5C2, NDUFA10, HTR7, HRAS, PHKG2, CACNB4, ARAF, GRM3, FKBP1A, NCSTN, RYR1, SCN5A, PSMA8, CDS1, SCNN1G, DAPK1, POLD1, CD3D, MMP14, CHUK, MARK3, NDUFS3, EPHA6, PLA2G6, SDC2, CYP11B2, LOXL2, ITGB5, FDPS, MMP7, SIGMAR1, SLC17A9, ADK, RAMP3, MCHR1, EPHA3, SERPINC1, AKR1D1, PRKD1, POLE4, CD74, GPD2, CYP2B6, HPSE, FPR2, SCN11A, PPAT, ADARB2, FOXJ1, SIRT5, LTB4R, TEP1, HDAC7, AKR1C2, HDAC6, MAPK3, DHODH, PPIA, CA5A, ATP6V1B2, ADRM1, MERTK, CDK13, HSP90B1, P2RY1, CALCRL, NR3C1, NRAS, LAP3, LPL, CDK20, CHRNA1, AKR1B1, CCN2, PLA2G2A, NDUFV2, CALY, TACR1, IL1A, MAPK1, GHR, PSMD2, CLU, SLC12A5, GSK3A, CD80, SSTR2, SRMS, EPHB4, SRD5A1, CTLA4, FCGR1A, CDK19, CYP19A1, F10, ESRRA, CACNA1G, CHRM4, GABRA2, PSMA4, GABRE, ADRA2A, NR0B1, BCL2L10, PSMB4, TGFB1, DPYD, ANO1, HBB, PPP3R2, TOP1, BIRC5, ALMS1, CDK7, CDK6, TNFSF13, IDO1, RXRA, SCN1B, MS4A1, CD40, PIK3R2, ZAP70, MAP1A, HDAC1, PLD2, NQO2, SPHK2, FZD8, GGCX, CACNA1F, RPTOR, PIM2, KEAP1, YARS1, CBR1, NR2E3, MAOB, SSTR4, PDE6H, AOPEP, GPR143, PSMD7, ATIC, CA1, GUCY1A2, HDAC3, PRKACG, CD2, GCK, BRAF, GUCY1B1, TERT, SLC23A2, MMP27, NDUFA5, HDAC9, NRP1, PNP, PDGFB, ACSL4, FYN, SCN1A, CA6, FGFR1, SPR, PSMD4, GRIN1, GNG7, AKR1B10, RPS6KB2, PSMB6, HTR4, TNK2, MSTN, CASP6, PLA2G1B, PSMD13, HDAC8, TUBA3E, SIRT1, MMP2, CDK2, ALPL, NDUFB9, ITGA5, CBLIF, CA11, TRPM3, SERPINE1, TRPV1, PLAU, PSMD12, NPEPPS, GUCY1A1, PLK4, PKN1, TH, RBX1, MAOA, AURKB, NDUFA7, CACNA1D, PRKCI, OXTR, PSMD6, STAT5B, AKT1, BCR, TLR7, PSMB5, TNFSF11, CA10, ATP4A, ACSL3, SLK, ABCC5, CCR2, SCN3B, IFNAR1, CCND1, NDUFB6, EPHB2, PMVK, ITGB7, OPRD1, NTRK1, PSMA6, GNRHR, CD19, FOLR1, SYK, GABRB1, NDUFV1, PSMD10, ALK, CCKAR, GABRA3, PIK3R6, NDUFS4, CD274, IDE, TUBB1, TLR3, RBP4, CDK11B, SCN8A, EPHB6, TUBB2B, HCAR2, PSME4, IL1B, PLK2, RNPEPL1, LPAR1, GABRB3, DKK1, PDE6G, SEM1, FGFR3, EGFL7, CSF3R, TGFB3, MPO, AVPR1B, PRDX5, RAF1, RXRG, EPCAM, KCNH2, GLRA1, CRBN, RPS6KB1, CA7, SLC7A11, KCNA10, P2RY13, GABRA1, SLC9A3, EZH2, NTRK2, MMP21, GALK2, MLST8, PIK3CD, GSR, GRM5, EPHB1, AVPR1A, GABRA4, FLT1, SLC10A1, AKR1C1, CDK18, GPR119, IL13RA1, SLC18A2, AVPR2, MAP2K2, FPR1, ASGR1, PSME2, MAPK9, HCRTR1, TUBB6, TNFRSF8, CTSK, WEE1, XPO1, NTRK3, PSME1, HSP90AB1, PRKCA, GABRA6, ESRRB, HEBP1, SLC25A5, CA3, CHRNE, TUBB4B, PRKCH, NDUFA2, ERAP1, HSP90AA1, THRA, ANGPT1, GABRR2, ITGAV, CHKA, SLC36A1, GPR139, NDUFA9, SCTR, GRIN2B, FGF2, ITGA4, FZD5, PSMD5, SPTBN1, PSMC2, CA5B, PIK3C2G, MMP13, CD38, GRM7, NDUFB10, EGFR, NDUFAF1, SCN9A, TRPA1, P2RY2, NDUFS2, MAP3K9, MAP2K7, CYP51A1, NDUFAF4, NDUFA6, PPARD, GABRB2, FZD2, HSD11B2, MAPK12, STAT3, CA8, PSMD8, CDK1, CSF2RA, VDAC2, NDUFB11, NR1I2, TOP2B, CAMK2B, MMP11, AQP1, TXK, DHFR, NDUFB8, GRIK2, CDK4, PIK3C2B, GP1BA, NR2C2, ADORA2A, CMPK1, JUN, MAP2K1, TNNC2, SETD7, BCL2, SLC12A1, ADRB1, STK4, PDE4B, P2RY6, MRGPRX1, TXN, STK10, CSF1, MMP12, PSMF1, CXCR1, PIK3C2A, CACNA1I, CXCR2, VKORC1, EDNRB, SCN7A, P2RY12, APLNR, SLC25A4, RORB, IFNAR2, PAH, CDK8, TOP1MT, TUBB3, PDGFA, FZD6, TYRO3, PDE4A, ITGB6, CAMK2G, TNFRSF12A, PSMB1, DPP4, UBA3, DNPEP, TBXAS1, CHD1, TNFRSF10B, SIK3, MARK1, CAMK1D, RBP1, TXNRD1, ABL2, CSNK2A2, ALAD, RRM2, SLC25A6, CDK5, HASPIN, PSMB3, FFAR2, ABCG2, TLR8, CDK12, ADRA2C, PRKAA1, PTHLH, IL6, ANXA1, PTGS1, PSMB10, PTPN6, NOTCH1, SCN4B, VEGFB, DEPTOR, OPRK1, CACNB1, AKT3, IL1R2, MAP4K5, SSTR5, TYMP, SCNN1B, CHRM1, HRH1, NFKB2, EEF2, GRIN2D, CHEK1, FAAH, PDK1, BAX, NDUFB7, INHBA, PTK2, CHRNA3, RXFP2, PDE4C, PRKD3, HDAC11, NFKB1, HDAC10, TAP2, PRKCZ, SRD5A3, MAPK14, FLT3, ADRA1B, MTNR1A, HIF1A, FRK, SERPINA3, TUBA4A, GUCY2C, NDUFC1, CDK16, CDK15, IGF1R, HDAC4, GABRD, ITGB2, GRM4, PSMD14, LVRN, CATSPER1, TRPC5, PTGS2, EDNRA, KCNA1, NDUFB2, CATSPER4, FOLH1, STMN4, KDM1A, CSK, LHCGR, IL13, PSMB2, TSHR, APH1A, HTR3B, GABRG3, NAE1, HTR6, PLK1, BCL2L2, CCR9, FGR, DRD1, NDUFA1, PGF, GSTP1, GRM2, KISS1R, ADRA1D, SLAMF7, CEBPB, NDUFV3, CUL4A, NDUFS6, PPARA, IL2RA, TNFRSF10A, CNTFR, MRGPRD, INSRR, TGFBR1, NDUFAF2, GRIN3A, FECH, PSMC4, SLC8A1, MMP19, METAP1, CCL2, HCK, RARB, CACNA1S, FZD7, TRPM8, SLC6A12, LIG1, GRIK1, PIK3R5, HTR2B, TTK, EPX, PDE3B, EPHA8, IL1R1, EPHA10, OPRL1, MET, GRPR, ANPEP, TNFSF13B, IDI1, SCN2A, EP300, POLE, BGLAP, AKT1S1, CHEK2, KDR, DNMT3A, ADORA1, MC5R, CHRNB2, STK24, ACKR3, CA4, PRKCQ, HIPK3, F2R, SMO, RARRES1, S1PR3, SLC12A2, THRB, RYR2, HDAC5, CHRNA4, SLC5A8, PDGFRB, HTR1A, TUBB2A, GABRG2, PDCD1, CD8B, ADRA2B, POLA1, TRPC4, ENG, FFAR4, TLR9, S1PR1, BLVRA, BMX, BIRC2, SLC6A2, PDGFRA, NOS2, FGF1, RET, FADS1, CHRND, CD52, CACNA1C, BRDT, CXCR4, CYP3A4, MAPKAP1, NPR1, NTSR1, PIK3R3, KLK3, DCK, FSHR, TRPV4, BRD3, AKT2, MMP25, BDKRB2, SSTR1, SCN3A, ADRB3, IL2RG, SIK1, MCL1, POLE3, POLB, PRLR, MMP10, DRD2, CSF2RB, FPGS, FZD1, GABRR3, PLCL1, CCKBR, JAK3, PRKCE, PSMB11, FOXE1, NDUFB4, GPR35, CYP17A1, KRAS, GABRR1, AURKA, FOXS1, MTOR, IGF1, ITGB3, PARP2, MSLN, ABCB1, PSMD11, PAK5, GDF2, PAK2, HMGCR, BTK, FNTB, TUBB8, PLK3, CDK17, EPHA1, MC3R, IL6R, PRKCG, BRD4, HTR5A, NR1H4, RPL3, XIAP, PDE6C, PRKDC, WARS1, FFAR1, CXCL8, PLG, CENPE, METAP1D, IL31RA, RRM1, SLC6A9, RARG, CTSZ, SRD5A2, ACVRL1, ALPG, VIPR1, TSSK1B, HDAC2, CNR2, MMP26, MMP8, NGF, ASIC3, GPER1, PPARG, PSMD3, ENPEP, PSMA3, WARS2, SREBF1, CD248, FCER2, CRHR2, MMP15, ESR2, GABRQ, NAT1, LCK, PSMD1, HRH4, IL3RA, CTSS, EPHA7, EPHA2, NDUFA13, TUBA1A, METAP2, PTK6, TEK, IMPA1, ERBB4, PRKG1, PDE3A, PGD, MMP16, NQO1, TNNC1, DDR2, IDH2, LRRK2, NDUFS7, HTR1D, GPR87, CARM1, HSPB1, STS, P2RY11, IMPDH2, BDKRB1, SCN10A, PSEN1, CA14, GABRA5, PDGFC, PRKD2, DNMT1, SIK2, PARP1, XDH, SLC19A1, MMP24, INSR, LPAR2, HTR1F, HSD3B1, TUBA1B, LNPEP, MAP2, MMP20, CYP11A1, MMP9, ICAM1, MAP2K5, RARA, FES, MMP1, ADORA2B, HTR2C, SSTR3, BIRC7, ROS1, NDUFAF3, GLS, BIRC3, PIK3CG, ESR1, ESRRG, POLE2, PSMC6, NUAK1, MAPK11, PDE4D, PSENEN, GLRA2, MST1R, SCN2B, CACNB2, MS4A2, NOTCH3, CA2, PTGER3, DRD5, ADA, SLC12A4, AR, PIK3R1, FLT4, HTR1E, MMP17, XPNPEP2, CDK3, CDKN3, MMP3, TYMS, COL4A5
